Gene lists read by software from the paper's tables and supplementary files (Rummagene). Names were converted to human gene symbols, whatever the organism studied; row order is not kept.

Genes (10): APC ATP2B3 CYP11B1 GNAS KCNJ5 MEN1 NF1 PRKACA RET VHL
Column: 72_EJ24-0150.nxml-Table_2-Gene_mutation

Paper: PMC11850107
